Source: Rummagene, which extracts columns of genes from supplementary tables. Genes are given as human symbols even where the study used another organism, and not in the table's order.

Genes (31): JPH2, MYLK2, CACNA1C, TNNC2, CALR3, TNNC1, KCNQ1, ANKRD1, MYPN, RYR2, CASQ2, PRKAG2, TTN, KLF10, NEXN, KLHL24, RBM20, PDLIM3, OBSCN, RPS6KB1, CSRP3, TMPO, CACNB2, VCL, MYOZ2, TCAP, ACTN2, MYOM1, DSP, FHOD3, MYH6
Column: v1.xml-TABLE_1-Gene

Genes (28): RIT1, CACNA1C, KLHL24, MYBPC3, RAF1, PRKAG2, ACTC1, TPM1, ALPK3, MYH7, GLA, FHL1, PLN, JPH2, CSRP3, LAMP2, TNNT2, TRIM63, TTR, MYL3, MYL2, TNNC1, FHOD3, TNNI3, FLNC, DES, PTPN11, ACTN2
Column: v1.xml-TABLE_2-Gene

Paper: PMC12079304
